Paper: PMC4044306
Gene lists read by software from the paper's tables and supplementary files (Rummagene). Names were converted to human gene symbols, whatever the organism studied; row order is not kept.

Column: molcell-37-5-357-1.nxml--Gene
Caption: second-most frequently mutated gene, following only CTNNB1 (the driver mutation for Wnt pathway tumors) (**Table 1**)  Most frequently mutated genes in medulloblastomaCTNNB1DDX3XKMT2DPTCH1SMARCA4KDM6A
Genes (6): CTNNB1 DDX3X KDM6A KMT2D PTCH1 SMARCA4
